Source: Rummagene, which extracts columns of genes from supplementary tables. Genes are given as human symbols even where the study used another organism, and not in the table's order.

Genes (243): RSPH1 DCN DSN1 PKIA CDC45 SPINK5 CDKN2D CTCFL CDCA8 TIMELESS HMGB2 FGF2 TONSL SKP2 SLC39A8 ITGA5 WDHD1 RECQL4 POLA2 BMP2 CHEK1 FBXO6 CCNA2 ADCYAP1 FOXM1 SIX3 GLI1 MFAP5 THBS1 EIF4EBP1 IQGAP3 SOX4 NUSAP1 AP5S1 HMGA1 RAD51 DST UBE2T PTPN3 CCDC80 CDK2AP1 MAPK15 MMP8 RACGAP1 TOP2A ACAN DLGAP5 MTBP EFHC2 COL6A2 CDC20 MEI1 COL6A1 POLR2I DCDC1 FANCF KIF15 NCAPG2 E2F1 ATF5 APEX2 CTRB1 MYH11 CCNF RPRM MCM2 COL14A1 CEP152 CDKN2A VIT VRK1 PTX3 ITGA11 TYMS TUBB3 MCM8 CENPM BUB1B GINS4 CEP72 NCAPG TUBA1B AURKA DHFR WRAP53 SMC2 SKA1 ZWINT FBXL15 GINS1 RANBP1 MMP19 XRCC2 NCAPD2 BLM ARID3A WDR62 MAD2L1 STIL COL4A6 SMC1A COL13A1 CKAP2 DRD2 INSM2 PIF1 CEP55 E2F2 FSD1 KIFC1 AEBP1 CEBPG SMIM22 IGF2 CRISPLD2 BMP1 TRIM71 COL6A3 CAV1 TUBA3D HJURP PSMC3IP MCM7 FBLN5 IL6 TNC KIF18A ASPM NR2E1 TNXB SPAG5 TICRR KIF4A ERCC2 GREM1 CCNO RRM1 PDPN WNT4 EYA2 SSTR5 ANLN ABI3BP POLD1 DTL CDT1 ADAMTSL4 RAD54B CCNB1 RTTN WBP2NL KLK7 TUBB2B PHGDH GINS2 SERPINB5 CDKN2C HAUS5 CIT MSH2 SMC4 KIF14 CDCA3 CDC25A CENPO ADAMTS9 TTK ICAM2 PHLDB2 ADAMTS4 BRINP2 MMS22L NUDT15 TPX2 FOXG1 PTTG1 VCAM1 COL27A1 SUV39H1 POLE KIF2C PAX6 DDR2 GTSE1 SAPCD2 VWF TRIP13 FAP PBK LAMA1 LLGL2 WT1 LIG1 MYBL2 HELLS FANCB RALA FBXL6 AURKB DPT MNS1 PLK1 ESPL1 POLA1 FANCD2 GEN1 CTSG RAD54L ING2 RPA2 CENPE BORA PLK4 PTCH1 SERPINE1 MCM5 HSPA2 RCC2 RRM2 COL5A1 EXO1 PKMYT1 CDCA5 KPNA2 CDC6 EZH2 DACH1 SPC24 BIRC5 SYCP2 CENPA UBE2I RBM38 UBE2S REC8 INSM1 ADAMTS1 BUB1 CKAP5 KIF22 UBE2C MCM4 FIGNL1
Column: 41392_2026_2822_MOESM6_ESM.xlsx-Table_S13_figure_S6d-Unnamed_0

Genes (51): SOX4 RAD51 EZH2 RPA2 RCC2 TICRR CEP72 CKAP5 POLA1 FOXM1 FBXL6 PKIA CCNB1 AURKB CDC25A CDC6 CEP152 ARID3A HSPA2 KIF14 DTL CDT1 TYMS GLI1 TRIM71 RRM2 MTBP RBM38 SKP2 PLK4 CDKN2A PLK1 AURKA CCNA2 FBXL15 BLM EIF4EBP1 ATF5 PKMYT1 CDKN2C CHEK1 CDC45 TPX2 BORA GTSE1 CDKN2D POLE DHFR IQGAP3 HAUS5 E2F1
Column: 41392_2026_2822_MOESM6_ESM.xlsx-Table_S15_figure_S6e-symbol

Genes (26): XRCC2 POLD4 BRIP1 BABAM2 RAD54L BRCA1 RAD51D RBBP8 RAD52 POLD3 POLD2 BRCC3 RAD51B BLM POLD1 TOP3A TOP3B RAD51 RAD54L2 RAD51C RAD54B RAD50 BABAM1 RPA3 EME1 TOPBP1
Column: 41392_2026_2822_MOESM6_ESM.xlsx-Table_S16_figure_1i-Symbol

Genes (203): BLOC1S3 PDZD11 UNG RAB3IP KNSTRN NACC1 SLC27A4 WDR5 FREM2 TOP2A TFRC NMRAL1 SCD5 TRIB3 TUBA1C NUDT19 GOLIM4 SNRPD1 TRAF2 H4C8 MAGED4 MRPL10 VPS33A PSMB6 STK11IP NDUFB11 CASP2 MAP6 CDC34 ARVCF PPP1R37 XRN2 RRP15 STK25 SPTBN4 CPSF2 BCAS2 RPL26L1 SNRPE PIH1D1 ISCA2 MZB1 MRPL9 TSLIG2 RBM3 CPLX2 GPAA1 THOC5 VAMP8 CTDP1 SMAD2 ANLN NQO1 TDRKH CCDC93 CGN FOCAD C8orf33 AP1M1 PA2G4 CDKN2B RRAGC FARSA INSR JADE3 NUP107 CBS H4C11 CHAF1B VILL TUBA1A SACK1D ZC3H4 EYA2 TUBA1B USP39 IGF2BP3 CDC50B CKMT2 ACY1 CLSTN1 PTGES2 HELLS CBFB CDK19 MTCL3 GALNT12 TUBB1 UNC119B RAVER1 PNKD ATP8B1 FANCD2 HMGCL HMGA1 BMP7 SPAST DNMT1 PFKL STAG3 NOC4L NLN KLHL22 CADPS FOLH1 SGSM1 SRCIN1 CDK16 KIAA2013 HGH1 PPFIBP2 POLE3 ITGA2B VIL1 NHP2 BRI3BP MAPT TMSB10 ZSWIM9 SACK1E TRAPPC5 HDGFL2 PTBP3 ESRP1 HDHD5 NUDT14 DCAKD DTNB KPTN MROH1 NDUFS6 PFDN2 MVK PTRH1 SMARCB1 MARK1 CDK4 VRK3 PGAM5 SATB2 PDE6D H4C3 CTHRC1 ERI1 GPRIN1 FBL TRPT1 RNF113A CYTH2 TUBG1 GRHL2 NR2C2 AACS WNK2 ZNF22 PFKFB4 KIFC1 THEMIS2 PYCR2 NCAPG PYCR1 CDK5 DOCK8 PSMB7 NIPSNAP1 TUBB3 ARFGEF3 MARS2 CAPN1 MEST DHX57 TMF1 CENPV CHGA RTN1 TMEM209 SMARCA4 BAIAP2L1 PASK PIP4K2C NMNAT3 CNNM3 MRPL37 GNL2 ACSL5 MUC1 IGF2BP2 SPINT2 SLC1A4 RPS23 FSD1L RAB4B PIN1 C2 CENPB PTGES3 CKB TRMT2B CBFA2T2 POLB RPL14 COA3 HBS1L
Column: 41392_2026_2822_MOESM7_ESM.xlsx-Table_S18_RNA_protein_consensus-Symbol

Genes (36): TOP2A NHP2 KIFC1 TUBA1B SACK1D SPAST PIN1 CDK19 KLHL22 CDK5 STAG3 PSMB6 TUBA1C HELLS CHAF1B CDKN2B PSMB7 CDK4 FANCD2 KNSTRN CDC34 H4C8 NUP107 TUBA1A SMARCB1 H4C11 TUBB3 TUBG1 POLE3 TUBB1 USP39 H4C3 NCAPG CENPV CTDP1 ANLN
Column: 41392_2026_2822_MOESM7_ESM.xlsx-TableS24_figure_S4g-up_cluster1_cell_cycle

Genes (28): SACK1D ANLN CGN TUBA1C CENPV MAP6 KIFC1 CTDP1 CDK5 BAIAP2L1 TUBA1A KLHL22 RAB3IP KNSTRN CDK16 SPAST VIL1 MARK1 TUBA1B POLB PDE6D TUBB1 TUBB3 TUBG1 SPTBN4 TMSB10 SRCIN1 MAPT
Column: 41392_2026_2822_MOESM7_ESM.xlsx-TableS24_figure_S4g-up_cluster2_cytoskeleton

Genes (14): PAFAH1B1 CALM3 EXOC7 ACTR1A SPTBN1 PPP6R3 STX5 SCARB2 EXOC2 COPS4 EXOC8 COG1 AP2A2 RAB15
Column: 41392_2026_2822_MOESM7_ESM.xlsx-TableS24_figure_S4g-dn_cluster1_exocytosis

Genes (24): UBE2Z UCHL5 PIK3R4 AIP PITPNA NEDD4 SERGEF ARIH2 AP2A2 ACTR1A STUB1 HLA-DOA UBR5 UBE4A CNPY3 PSMD1 VAV1 CALM3 POLR2E TRIM3 CAND2 PCBP2 PSAP PSMD6
Column: 41392_2026_2822_MOESM7_ESM.xlsx-TableS24_figure_S4g-dn_cluster2_ubiquitin

Genes (433): CDK1 H2BC7 BAG6 ZNF768 TOMM20 SNX15 VIRMA PML EHMT2 ZCCHC8 CTPS1 TESK2 LARP7 NKTR MAL2 DBN1 H4C8 CPNE3 CENPF SETX PHF12 PRKDC NELFB STMN1 KDM1A VAV2 SIRT6 TUBA1B PTBP1 CCDC61 THRAP3 RPL31 H2BC12 WDR33 RBM15 H2BC8 H3C14 CENPA BRD3 G3BP2 SH3BP1 TMEM245 RCC1 H2BC6 PPIL4 RANBP2 PTS PARD3B LAS1L SACK1H GPSM3 LMO7 PLEC RBM12B H4C13 ARMC10 ABCF1 CENPC ETV6 EP300 MSL1 H3C3 BRAT1 SEC16A SF1 CTIF DGCR8 SUDS3 MLF2 H3C10 PELP1 TRA2A BAHD1 AEBP2 RGS3 SRSF6 KRT19 H3C12 CHCHD3 ZFP91 CHLSN H3C2 GATAD2B KRT20 ZKSCAN1 DYNC1LI1 NUP35 PTMA H4C4 MDH1 RPUSD2 ILF3 SPINDOC GTF2F1 YRDC MAPK1IP1L SRCAP TFE3 H3C8 H2BC10 SNRNP70 PLEKHA6 OTUD5 MBD1 RERE MTA2 NR2C2 HIRIP3 PNN SNW1 HNRNPU CDK2 KMT2B PSMB10 SIPA1L1 BUD13 H4C16 SMC4 CELF1 XPO1 MACROH2A1 SIN3A TOP2A DOCK7 KMT2A LARP4B REPS1 LMNB1 LMNB2 CLK4 MAP1B H3C4 PPP1CA DDX23 SNIP1 H4C14 PSD3 TBC1D15 HSF1 TMPO RNPS1 ATP13A3 BCLAF1 DOT1L CHERP CLSPN SBF1 NUMA1 ZC3H18 CDK13 DYRK2 H4C3 XRN2 TP53BP1 GAPDH SCAF1 RSRC2 LCP1 SAFB2 RSF1 MCF2L SRRM2 CCNL2 ZRSR2 ZNF638 PHACTR4 VIL1 LMNA MTFR1L TUBA3E NUP210 SIGIRR SMARCC1 USP8 TAF12 SRSF4 RAVER1 CHTF18 HCFC1 STMN2 YBX1 UBA1 MCMBP HNRNPH1 PATJ UBR4 NUP88 CASZ1 H4C6 PITPNC1 PHRF1 H4C15 DFFA MAP7D1 ARID4B MYEF2 E2F1 RALY RANBP3 CHAMP1 BRD1 WDR4 MEF2A VGLL4 SAAL1 USP24 PHF8 PAICS TUBB4B FOXK2 TRIM28 REC8 ZMYM3 PNISR ZC3H4 PI4K2A YEATS2 TTLL12 EIF4A3 YTHDC1 HMGA1 FNBP4 RBM15B PWWP2A PLS3 AHCTF1 TANC2 CIC TRAFD1 SNX27 ARFGEF2 NASP H3C11 H2BC13 POM121C MOCS3 TUBA3D ZFPM1 WAPL PRRC2A PPHLN1 SRSF3 SUB1 CAP1 METTL16 E2F7 MEF2C ARHGEF2 CETN2 SAFB UBAP2L HNRNPA1 NOC2L PDS5A PPP1R35 ACSL5 MATR3 H2BC9 ATRX LATS1 SRSF2 INF2 H4C1 ASF1A ATRIP TUBA1C POLR2A MSL3 MCM2 DDB2 RANBP1 PRDM2 HNRNPUL1 CLASRP LSM14A NCBP1 ANKZF1 DCP1A TMEM201 TJP2 HNRNPL SIN3B EML4 NFRKB H2BC18 CLK1 MAP3K2 WDR62 DCAF5 HNRNPH2 H4C9 CENPB PROX1 WRAP53 GSE1 HDAC2 MRTFA TNRC6C KLF3 EPS15L1 EMSY NBN H4C12 H3-4 CHD8 DYRK4 ZC3HC1 TUBA3C ACIN1 CEP350 VPS13C TCF20 ZC3H13 UBE4B H3C1 TUBA1A PHIP LIG1 TFAP4 NCOR2 KHSRP CLK3 AKAP17A CHMP2A IRF2BP2 MTOR PABIR2 PHF10 ZNF687 ZMYND8 TBC1D5 PPIG GTF3C2 AGO2 H2BC14 NPM1 H3C6 PRPF40B RBM10 PHF6 CTNNBL1 HNRNPA1L2 NCOA2 SCAF11 KAT8 KDM2B RPS27 RBM14 FNIP1 HNRNPF SCRIB MDC1 MIER1 HNRNPA3 TRA2B FLCN POM121 HNRNPM CHAF1B H2BC4 SRSF5 FAAP100 CPSF7 ZNF318 SRRM1 GPATCH8 BCR H4C2 HMGB1 H3C7 CHMP7 WDR77 OFD1 ZBTB7A SAMD1 PRP4K H3-3B H1-5 KMT2D NFIC MIS18BP1 SETD2 U2AF2 SETD1A CCDC86 H3-3A ARID1A DDX54 CDK3 H4C5 CCAR1 SERBP1 EIF4ENIF1 RUNX1 PKN3 CDK12 FIP1L1 SKA3 AAK1 H3C15 PDS5B PCM1 TANK PSIP1 H3C13 HMG20A FAM53B PRPF38A CSNK2B EYA2 MYH14 SEC31A TLE3 MARF1 AAAS PPP1R10 KIF1A SRSF10 PKP2 BCL7C TCOF1 H2BC15 H4C11 FBXO38 NCOR1 SGIP1 EIF3B RRP1B GOLGA3 MSL2 MCM4 FOXK1 H2BC5
Column: 41392_2026_2822_MOESM8_ESM.xlsx-Table_S27_diff_phosprotein-Up_phoprotein

Genes (222): CRYAB RSF1 KRT14 TBC1D1 LMO7 SYT7 ADD2 IRAG1 PDE3A DACT3 CKB ZNF687 CAVIN1 TNS1 OCSTAMP KRT4 ARHGEF17 AHSG LMNA PDLIM7 RAPH1 SAMHD1 CAMK2A KRT6A CEP250 TNS2 STK10 PKP1 HBA1 IRS1 PRR36 CSRP1 GSDMC SPEG ANXA2 CCDC102A PLEKHA2 BAG3 DBNL PGR SNTB1 PPL TRAF2 MYO9B SSH3 NFIX PPP1R12A ITGA5 AKAP12 KRT5 PALM2AKAP2 SNTB2 CSNK1D PALLD CAMK2B FOXC1 PHLDB1 TJP1 SYNPO TFEB PXN DIP2C STARD13 ABLIM3 PLEC EHD2 CTNNA1 COL3A1 HIC1 ACTA1 PHLDB2 NFKB1 ZFP36 PKP4 TBC1D10B APOL1 NDRG2 ARAF KANK2 KNG1 PGM5 THRAP3 IVL YES1 DES FLNC CBX5 ANK1 PI4KA SYNPO2 CALD1 SRRT NIBAN1 CYS1 ARHGEF37 JPH2 PDLIM2 TLN1 SEC22B CNN1 MEF2D PHRF1 TOM1 KRT16 CLASP1 KRT6C DGAT1 SMTN CAMK2D NECAP2 ALB COL17A1 AHNAK DMTN HBA2 GREM1 SH3BP5L ITPKB RASGRP2 SORBS2 DBN1 TACC2 PITPNM3 ADD3 MAST4 CSDC2 WIPF1 LPP MINK1 RAB11FIP5 SLC25A46 C11orf96 COL1A1 NFATC4 SNX2 SEPTIN10 AHNAK2 PFKL TBC1D4 MYL12B PDLIM3 SORBS3 MYLK HSPB6 PLCD3 HSPA12B TSC22D4 IGFBP3 ADD1 MYH11 CAVIN2 ACTC1 RAB12 TALDO1 WNK1 CD44 SOS1 COL1A2 XPO1 ZNF185 ACTA2 FILIP1L EPB41L2 EIF3A KRT6B TLN2 ADAM9 FYN PCYT1A KIAA1671 NHS GAPDH EVPL WDR20 SORBS1 PPP1R12B SCRIB CRIP2 KANK3 IQSEC2 KRT15 ZYX NUP214 EPB41L3 SERPINC1 EML3 KRT13 TRIM47 ANK2 MYCBP2 CAV1 GOLGB1 ARHGAP23 YAP1 NHSL2 RAB11FIP1 AKAP5 ANXA1 FLNA MYL12A ACTG2 MYL9 TAGLN HSPB1 SVIL CTNNA2 SPAG9 TGFB1I1 PEAK1 FILIP1 SYNM FGR GAL CNOT12 PRUNE2 ARHGAP35 ADGRA2 ABLIM1 MIDEAS TNXB CDC42EP3 ESYT2
Column: 41392_2026_2822_MOESM8_ESM.xlsx-Table_S27_diff_phosprotein-Down_phoprotein

Genes (13): CSNK2A1 CLK1 CSNK2A2 RPS6KA3 CAMK2A PAK1 PBK PRKCE AURKA ACTR2 MAPK15 GSK3A PRKG1
Column: 41392_2026_2822_MOESM8_ESM.xlsx-TableS30_KSEA-Kinase_Gene

Genes (47): COL5A2 MFAP4 MYLK CRYAB TNXB TM4SF1 IGFBP4 CSRP1 CHRDL1 ABCA8 CCL21 SEMA3C COL5A1 C11orf96 ACTA2 TGFBR3 MYH11 CAV1 SPARCL1 S100A4 CXCL12 CNN1 TPM2 TAGLN PPP1R12B SVEP1 LMOD1 ACTG2 C1QTNF1 ABI3BP SYNPO2 LPP ABCC9 COL6A3 RARRES2 PROCR AVPR1A PTGIS MEF2C SFRP1 PODN FBLN5 C1S ADAMTS1 AEBP1 MMP2 FSTL1
Column: 41392_2026_2822_MOESM9_ESM.xlsx-Table_S35_figure5e-symbol

Genes (25): PRSS1 ELANE PRSS2 MMP14 CAPG CTSG MMP9 CMA1 EXOC8 LAMC1 PBXIP1 MMP2 LCP1 ADAM10 FURIN MMP8 GSN TPSAB1 SH3PXD2B PLG ADAM15 CTSS WASHC1 FLOT1 MMP11
Column: 41392_2026_2822_MOESM9_ESM.xlsx-Table_S36_genes_of_EMD-Symbol

Paper: PMC13635247
